Paper: PMC4820815
Source: Rummagene, which extracts columns of genes from supplementary tables. Genes are given as human symbols even where the study used another organism, and not in the table's order.

Column: kcll-05-03-1090523.nxml--GTPase
Caption: plasmids, along with gene names, aliases and NCBI Gene ID numbers are summarized in **Table 1**  Summary of the plasmids directing expression of human ARF family GTPases (ARF/ARL/SAR) in mammalian cells or bacteria, using the Gateway cloning system. The GTPase is listed, along with pseudonyms, NCBI Gene ID number, name of the plasmid as it appears in the Addgene collection, short description of the intended use, and reference in which it was first reported. Smaller collections of plasmids used for co-expression in bacteria of proteins of interest with N-myristoyltransferases 1 or 2 (NMT1/2) with or without methionine amino peptidase (MAP). The collection of pSUPER based plasmids directing expression of short hairpin RNAs (shRNAs) that deplete cells of human ARF1–5 are also includedARF1ARF3ARF4ARF5ARF6ARL1ARL2ARL3ARL4AARL4CARL4DARL5AARL5BARL6ARL8AARL8BARL11ARL14ARFRP1SAR1ASAR1BNMT1NMT2NMT1 + Met APNMT2 + MetAPHsARF1 shRNAHsARF3 shRNAHsARF4 shRNAHsARF5 shRNA
Genes (23): ARF1, ARF3, ARF4, ARF5, ARF6, ARFRP1, ARL1, ARL11, ARL14, ARL2, ARL3, ARL4A, ARL4C, ARL4D, ARL5A, ARL5B, ARL6, ARL8A, ARL8B, NMT1, NMT2, SAR1A, SAR1B
